Paper: PMC3524313
Source: Rummagene, which extracts columns of genes from supplementary tables. Genes are given as human symbols even where the study used another organism, and not in the table's order.

Column: 1752-0509-6-S3-S13.nxml--Gene_symbol
Caption: JAK/STAT in prostate cancer have been well studied in many reports [34-36]. Among the 1**5**  List of "Jak-STAT signaling pathway (hsa04630)" genes with gene-wise association P < 0.001 in CGEMS prostate cancer GWAS dataMYCCSF2RBPIAS1IL2RASPRY2LEP
Genes (6): PIAS1, LEP, SPRY2, CSF2RB, MYC, IL2RA
